Source: Rummagene, which extracts columns of genes from supplementary tables. Genes are given as human symbols even where the study used another organism, and not in the table's order.

Genes (128): ZDHHC9, ITGB5, CSNK1E, CHUK, PLS3, GABRA2, RBM22, TBCD, ATP6V1E1, MYO1C, IGBP1, JOSD1, DNAJC8, INHBB, YWHAE, LMOD3, LACTB, DNAJC10, TMIGD1, LARP7, AGL, BDH2, SORCS2, FBLN5, COL9A3, EXOC3, MAML2, HEPACAM2, TMEM248, TSPAN1, ERLEC1, ABCE1, RPS15, EXOC5, SLC30A8, CNRIP1, FAM171B, TET2, INO80, THUMPD3, CCDC59, SMARCB1, TAB3, SEC23A, PI4KA, SEMA3E, AGBL1, CTDSPL2, IPO5, POGLUT2, PTN, CLNS1A, TAF5, ENPP3, COX18, SRM, FAM124A, WDR82, FSTL1, SLC15A1, AQP11, MYOM2, TYMS, IRF6, ELOC, PROSER2, GARS1, PROX1, DNAJC13, ETS2, DENND4A, DLAT, MRTFA, TSPAN7, VXN, NOP14, IL17A, PLEKHJ1, CCDC43, UNC5C, SLC1A4, SIN3B, MRS2, GAN, MED8, NOS2, STAT1, DCBLD2, LMBRD1, GCG, FSTL5, EIF2B1, THOC3, HACD3, TAF4, LONP1, XPO4, POF1B, SLC39A13, GIMD1, HAUS2, E2F8, VRTN, MIOS, RPL31, NAGPA, UTP18, SCFD2, CCDC6, OSGIN1, DALRD3, RBP4, ZHX3, TRIB2, SH2D4A, TOR3A, MAN2C1, GAPDH, N4BP3, DDX6, RFX6, CEMIP, EXOC2, RETREG3, BOC, FGA, KANK3, MIDEAS
Column: supp_gr.276779.122_Supplemental_Tables.xlsx-Table_S3-Table_S3_Positively_selected_genes_in_nectivory_with_Panther_gene_function_IDs
Caption: Supplemental Material

Genes (105): CNOT6, CHN2, YPEL1, PRELID3B, HEXA, SREK1IP1, TMEM14A, SF3B6, CIAO2A, ARRDC4, PNRC1, TP53INP1, ICOSLG, KLHL25, IFI35, TXNL1, RASD1, ACAP3, BBOX1, ABCB1, PTS, SLC38A2, SETD7, HSPA5, G0S2, PDE4B, TOLLIP, AKAP13, HSP90B1, PNRC2, RHOB, NUAK2, FAM110C, VPS54, ANGPTL4, CHRAC1, ADSS2, SLC1A4, BHLHE41, KCTD6, PDK4, PSMA4, LIN7A, ANKRD54, OCEL1, DHX37, CDKN1C, IL13RA2, GSTZ1, SMPDL3B, NDUFA9, TLE1, ALDH1L2, STMP1, SMYD4, FST, F2RL1, SAP30L, PSMA3, INPP5D, MRPS33, ZFP36L1, GDPD2, BCR, PDCL, CABLES1, SRP19, SEL1L3, IRF6, PSMD6, HMGCL, MGAT5, RPA3, PPP1R3B, RSRC2, DIO3, ATP2B1, ELL2, TENT5A, IRS2, SFXN4, CSRNP1, CCN1, SLC9A7, CD2AP, NMRK2, PIM3, PLEKHF1, APOO, ENY2, STC2, TXN2, SNN, NDUFA1, DGKD, CEBPB, AGO2, GALNT18, RBP4, MAL2, AIMP2, ELOVL5, DYNLL2, URB1, ATP6V1G1
Column: supp_gr.276779.122_Supplemental_Tables.xlsx-Table_S5-Table_S5_Differentially_expressed_genes_in_the_fasted_versus_fed_A_colubris_liver_SwissProt_Hits_provided_for_unannoated_genes
Caption: Supplemental Material

Genes (5): AGTR1, CDHR3, MMP14, TEX12, PROC
Column: supp_gr.276779.122_Supplemental_Tables.xlsx-Table_S5-Unnamed_7
Caption: Supplemental Material

Genes (122): TBCA, OSGIN1, UPF3B, MRPL54, RPL35, ZNF408, RABIF, PPIA, PPARA, NTS, CD9, SRGN, SELENON, PTMS, RNF139, RBP7, RSAD1, GLIS2, INAFM2, GLRX3, ZC3H10, TBCCD1, FAAH2, EIF5, INPP5J, MCUB, NDUFC1, STK38L, SLC35B2, KIAA0408, KLHL25, ACOT13, MYO1A, SLN, HDAC8, TMUB1, MAP3K15, RCAN1, GPD1, TUBA1A, XYLT2, ATP5MF, APBA3, STMN1, MYCBP, SDHAF4, UBLCP1, PRIMA1, ANKZF1, RRM2, SNRPF, TESK1, CENATAC, COXFA4, KLF10, RPL32, AP4B1, GATC, TMEM131, ATP5ME, RPL12, CLNS1A, B4GALT4, FAM13B, NME4, CBX7, OLA1, ANKRD39, RPS16, MED9, PLN, VAC14, KTI12, SMTN, KLF9, ZW10, SDHC, PXK, MYL9, TMEM200B, MPC2, LMOD2, NRIP1, METTL13, HEMK1, RPS25, ABRA, ASB5, RPL5, RBM15B, UPB1, SREBF1, PSMD9, WNT4, ZFP36L2, ATP5PF, GRB10, GTF3C2, DNAJB13, PDXP, PPA1, NDUFB1, LRRC30, PDHA1, PDF, ENHO, SEC61G, DCK, NME7, ATP5F1E, CSRP1, G0S2, ATP5F1C, SLC23A1, VDAC3, CSRP2, TAF8, MRPS21, MDH2, IL6R, PLEKHN1, NECTIN3
Column: supp_gr.276779.122_Supplemental_Tables.xlsx-Table_S6-Table_S6_Differentially_expressed_genes_in_the_fasted_versus_fed_A_colubris_muscle_SwissProt_Hits_provided_for_unannoated_genes
Caption: Supplemental Material

Genes (6): SYPL1, NLGN2, SUPT5H, WDR74, SFRP1, TAF6L
Column: supp_gr.276779.122_Supplemental_Tables.xlsx-Table_S6-Unnamed_7
Caption: Supplemental Material

Paper: PMC10317124
